Paper: PMC9628227
Gene lists read by software from the paper's tables and supplementary files (Rummagene). Names were converted to human gene symbols, whatever the organism studied; row order is not kept.

Column: CPR-55-e13311-s002.xlsx-Sheet1-Unnamed_0
Caption: APPENDIX S1 Supporting Information  Click here for additional data file
Genes (6): TRG, IGL, TRD, TRB, IGK, TRA
